Paper: PMC6742760 (part 4 of 4)
Source: Rummagene, which extracts columns of genes from supplementary tables. Genes are given as human symbols even where the study used another organism, and not in the table's order.

Column: 41467_2019_12079_MOESM10_ESM.xlsx-Data_S8-Supplementary_Data_8_Target_genes_of_FOXA1-bound_enhancers
Caption: RNA-seq analysis indicates that FOXA1 is upregulated in prostate cancer cells (fold change > 49**8**)  Supplementary Data 8
Genes (1121): CDK9, NADK2, MDC1, TM2D2, HMGA1, CEBPB, H2BC17, TIGD6, PLPP1, NIFK, TPR, TSSK6, RHOB, CDCA2, GATA2, EIF5B, H2AC13, CCAR1, SLC22A5, RNASEH1, RPS3, FAM53C, PPIF, PIM1, RBM24, DDX50, TYMS, ZCCHC2, RPL30, CKS2, NRBF2, OSER1, ZC3H13, TAPBP, TOMM20, HDAC10, BTAF1, VPS18, PIAS3, ERLIN2, LITAF, EMC7, CTBS, BBS4, SRP14, TSN, DHRS13, RBIS, RBM15B, PLEKHG4, MANSC1, TRIAP1, TM7SF3, PRPS1, NUDT15, TMPRSS2, UBE2E1, CFAP184, PDCD5, NEK2, SRSF9, MAFB, AP1AR, RRP1B, UBN1, DNAJC21, FITM2, EIF2S3, IDI1, CDK4, PPP1CB, NDUFA9, C1RL, POLR3E, WASHC2C, CBLL1, LSG1, GDE1, EPCAM, MRPL14, TMEM165, CNOT11, PDXDC1, NAP1L1, ZDHHC6, UMPS, MYLIP, NSD1, BLOC1S4, HSPA5, IRX5, AR, DDX3X, HOXA4, NPC1, AP1B1, FBXO9, RAD23B, RPL18, DDIT4, CHSY1, PPID, H2AC15, CSRNP2, ZBTB10, ASCC2, ZYG11B, MAGEF1, FNBP1L, LIMCH1, TJP1, SNRPC, COA6, ORMDL2, DYNC1I2, EIF3I, FAM43A, IPO13, CMAS, PRR14, RASL11A, TMEM150A, SESN3, CALCOCO1, TAOK3, SOCS2, THOC1, TYMP, DNAAF2, VCF1, HCCS, ENOPH1, PPP1R18, BCLAF1, TMEM47, ADO, RNF181, NOL11, ATP5MC1, DBT, SGO2, NUP133, PPP2R3C, TRPM4, ZFP36L1, CDKN1B, IQCC, RASSF1, GAS2L1, IL17RA, RESF1, ZFAND5, BRD2, SRSF8, MOCS2, ZNF689, MTMR12, MRFAP1L1, HNRNPM, LAMC1, TMEM14A, CHPT1, BRCA2, IGFBP3, NETO2, TMBIM1, ZDHHC20, ATP1B1, CAPN2, PABIR1, PAFAH1B2, BCL6, ERAL1, MBLAC2, POMP, CYB561, ADCK2, HNRNPDL, NUP54, TP53INP2, CCNE2, SNRNP48, SLC35F5, CILK1, TPD52, MB, PWP2, CDC20, BPHL, PGRMC1, IFT22, TRMT61B, TMEM63B, HLA-B, SCML1, ORMDL1, SNTB2, SMPD2, CIAPIN1, MICOS10, PERP, STK35, EXOC7, TBL1XR1, NOL8, ZIC5, IGFBP2, DSTN, MKLN1, SOX4, PREB, EVI5L, ADPGK, RBBP7, PHLDA1, FAM241B, COPS2, DSCC1, MTOR, CLCN2, ESCO2, CAD, BZW2, CFAP97, ERCC4, ROBO3, CUL7, XTBD1, FOLH1, VPS26C, RPUSD3, TMEM54, WDR75, LPAR3, TUT7, PIK3C2B, SINHCAF, CDC7, NDC80, SPRY1, PLOD1, GRHL2, NADK, SRSF1, CDC50A, RRP1, ELF3, MRPL57, LMNB1, CDKN2D, RRP36, CCDC90B, RPF2, TMEM59, KLF11, ADRA2A, UTP3, MRPL42, GINS1, SLC5A6, PRAC1, WAC, PSMG2, ZKSCAN5, CEP250, GATAD2A, KLHL36, DCK, RPL34, FAT1, SCO2, F2RL1, ZIC2, PCSK7, SAP18, FBXO28, ZBTB18, IRF2BP2, RCN2, FEV, INIP, ACADL, IRX3, IRF2BPL, POGLUT1, RPL37, RHOV, KRI1, DNPH1, NAA20, ARHGAP35, LRRFIP1, PTGES3, NPR3, MRPL44, PALS1, FOSL2, TRIM35, TSC22D2, PEX26, NEMF, TTPAL, NOB1, TFB2M, ALG3, GATC, DMAC2L, JUN, KCTD9, FSAF1, ARL1, DYNLL1, MIIP, ABCC1, C1orf116, AAMP, NPAT, ZNF217, PRKAR1A, ZNF764, FOXO3, USP25, ACSL3, MIOS, QTRT1, CBX3, WNK1, SCARB2, ARRDC3, ENAH, UQCRB, CAPZA2, DNAJB9, WASHC5, DSEL, AMD1, C11orf58, UBE2B, ADAMTS1, PLPBP, HES1, MCOLN1, EXTL2, TUBGCP5, DEF6, SLC30A5, TAF12, TMEM158, LEMD2, PPP1R3B, FAHD2A, ENTPD6, ECHDC2, IDH1, GNPTAB, CPSF3, GTF3C6, PRPF19, DUSP4, URB2, MRPS18A, NFKBIA, IQCB1, MYD88, PTGES2, TSR2, NACA, VPS13A, ADRB2, ITGB1, NAA10, TSC22D3, ZNF746, PPP2R2A, SAMM50, RRAGC, RTCA, SPG7, CREB1, PNPLA6, ADAM10, HK1, NETO1, MTFR2, LEO1, DUSP1, MFN2, CHD1L, DPM2, POLR2H, PDIA6, BRIX1, THAP5, TSSC4, PLXNA1, BARD1, ATP6V0B, SAT1, CITED2, COX6A1, BUB1B, NTAN1, RTL6, CMC2, TRIM45, MSMO1, ERGIC2, MNMIP1, MRPS12, NQO1, NAPA, GNPNAT1, STK40, PCED1A, HBP1, TBX3, TMEM109, POLR2I, ADSL, CBS, GLRX5, PHF8, NR2F2, PPIG, TAX1BP3, PSMD5, ASS1, PHOSPHO2, SAP30L, CCND1, SLC25A28, PSMD6, CDK5R1, GORASP2, HELLS, ABCF3, MAP9, BZW1, ZNF768, MELK, COG1, CCP110, USP39, GADD45A, HOXC9, NUDT3, MARCKS, PYURF, CDK1, GGPS1, PIM3, STK17B, MARVELD2, DSG2, HIF1A, ST6GALNAC4, TUBB, SYS1, MAF, TRIM13, VCPKMT, SLC39A8, TMEM132A, YIPF5, NECAB3, PEX2, EID2, WWP1, ATP8B2, NVL, EFNB2, NFKB2, ATP1A1, EIF2D, ACAT1, POLR3A, PRDX3, CLEC11A, CBFB, PEX39, ISY1, TMEM33, SLC46A1, MBTPS2, AFG3L2, ZNF747, CD9, BDP1, SNAPC3, UBE2V1, WWC1, CYB5B, HMGB2, TRMT5, NAMPT, MID1IP1, CNDP2, ZNF703, SPHK2, YBX3, GNG12, TUBGCP6, EXOSC10, GLS, PPP2R5A, DEK, COX17, STEAP2, S100P, CEBPD, NEMP1, UBIAD1, BSDC1, ANLN, TMEM237, ELOVL5, RAB17, SIRT1, RPS24, CENPO, HSP90AB1, SAYSD1, SELENOO, CDK18, CIB1, DDR1, PDS5B, ZMYND11, ANKRD49, THBS1, GPR107, QSOX1, RRM2B, DYNLL2, EIF1, RLF, NPRL2, SPRYD7, PIKFYVE, TLE5, ITPRID2, LRRC75B, MLXIP, RPL12, SECTM1, APEX2, SAV1, CHRNA2, ECH1, DLD, HMGB3, PARS2, PNKD, B3GALNT2, HOXC6, MON1B, PDS5A, HOOK1, FAAP24, FOXA1, ODR4, ABCC4, APMAP, TARDBP, FAM120AOS, TAF1C, MYO6, RAI1, GTF2E1, TIMM21, ARTN, AIDA, INTS14, NPEPL1, PTRHD1, ARHGDIA, METAP2, DHX16, FAM91A1, WARS1, MDM4, PSMD12, FNTA, MMADHC, TBC1D20, MTNAP1, SUPV3L1, RPL7, COQ9, CDC23, FZD5, ENHO, KRR1, EID2B, SLC26A2, TEX19, FN1, USP24, GLUL, PRIM1, DCLRE1A, ZBTB2, LYRM1, SLC25A25, HOXA10, PCM1, INHBB, KDM6A, COX14, PAK1IP1, NFAT5, PIGH, SYPL1, SAP30, SLPI, H2BC13, ID4, PELO, HJURP, PGBD4, AAR2, TAF5L, DHRS11, TMEM41A, ASAH1, FAM76B, ARPC1A, NAIF1, MRNIP, GCC2, ATP6V0E1, TRMT1L, MESP1, RAB18, ERCC6L, NBPF15, SIDT2, PDHX, EDRF1, ZNF518B, HOXA13, PAK4, RAB5A, CENPN, GID4, CAMK2N2, CGREF1, HNRNPLL, NCOA6, MCCC2, DARS2, PHF6, SMIM13, TP53RK, SPRTN, POP4, RAMAC, TRAF5, CENPW, SLC35A3, CYP1A1, NR1D2, H3C10, RPS10, VTA1, SYNM, TRABD, INTS10, ZBTB22, WEE1, CLDN23, ZCRB1, TTC4, IPO8, TLCD1, WDR26, AKAP1, POLQ, SRCAP, CLSTN1, PTGR2, REEP3, CCN1, TTC14, SMARCD1, MRM1, YJEFN3, RPS4X, ATOSB, KMT2C, EPHB3, DHX36, CEP57, PSMD11, CDAN1, LNPEP, KLK3, VARS2, H4C11, FDX1, WDR1, GUCY1A1, ATRX, AIMP1, UQCC2, SSB, STC2, GADD45G, FIGNL1, KANSL3, ITGB1BP1, TFAP4, TIFA, KATNB1, FYRD1, SLC71A1, YWHAQ, ZZZ3, USP3, PAX1, TRMT13, RPS19BP1, SRM, MYL12A, GNL3L, CBLN2, NCOA4, RPL26L1, CDC16, PSMC6, RPS6KA3, BUB1, DSC2, BECN1, NKX3-1, EID1, CREBZF, MRPS30, C4orf46, ACP1, FAM177A1, MRPL30, CNBP, STEAP1, SYT4, MTRES1, CD164, CHCHD5, BBS10, MRPL50, CYB561D2, GNA11, TBC1D16, SGPP1, PTEN, PGM2, PRDX6, FLOT2, HLX, TMEM126A, SCOC, CTSL, TMEM39A, LRRC3, VAMP8, ETFDH, PDCD6IP, HIPK2, TXNDC9, GSE1, CDV3, ZNF688, NCAPH2, WASHC4, ULK3, MSX1, RANBP2, SLC30A7, RAP2C, SNAI2, ACAA1, GLUD2, FHOD1, SMIM19, DLX1, ALDH9A1, METTL9, ACTRT3, RPL7L1, SIK1, RABL3, UBE3C, VPS16, TERF1, STAM2, FBXL15, CRELD2, PLAGL2, KDM3A, CCDC50, AKTIP, OSTC, FBXO21, POLR2K, LAMA3, ACTR3, POLR1F, GGH, CTBP2, ZFP41, ANKH, MKKS, SELENON, SLC60A2, MAP7D1, NINJ1, SPDL1, MSL3, FAM120A, ADSS2, RBM34, CIMAP1B, HMGXB3, POMGNT1, VPS37C, MRE11, AHCY, FBL, CAP1, POLE4, ATIC, PDXK, SYCP3, UBA52, RPE, TOP2A, FZD8, FASTKD1, ABCB6, MAN2A2, ZBTB33, NARS1, GTF2A1, RAMP1, HSPA1A, GPATCH4, SMIM29, FBRS, KDM3B, NEK9, CWC15, ACSS2, TMEM87B, SPECC1L, ARHGAP5, SOX9, AP3M2, MT1X, KARS1, UQCR10, EMC6, OST4, CNIH4, MTMR1, AGL, FZD1, WBP4, ZNF784, CLOCK, PRP4K, CCT2, ST3GAL1, KLC2, WDR43, RRAGA, AP3S2, TOB1, EGLN1, NEIL2, SASS6, FAM219B, COA7, RPL21, ZNF532, HNRNPA2B1, TASOR, HSPA13, NALF2, CCNI, ALDH4A1, CDK19, ID2, FASTKD2, GOLGA8B, VAPA, PPM1K, GTF2H4, IER3, REX1BD, TBC1D9B, ARFGEF3, SLC16A1, DCTPP1, ZNF189, HDHD5, MPZL3, MAPK14, DSP, TARBP1, VEZF1, FLNB, MYL12B, KLF4, BAK1, BROX, NXT1, P4HB, COX11, POLDIP3, MED20, ATXN10, ARID2, SNRPE, BAZ2A, TP53INP1, YPEL5, ENC1, COQ8A, DNTTIP1, NDUFA13, BAMBI, EXOC8, PITX1, RPS27, GLYR1, DTD2, LTBP4, CCDC86, SARAF, DHRS7, CEP20, CLCN3, TTF2, CBR3, RHOC, LTO1, ZNF148, RRM2, PRKAA1, CSK, DNAJC14, SELENOP, BYSL, CALM2, RYBP, BHLHE40, LETMD1, SH2D4A, RPS7, HOXC12, SLC35H1, PHF12, EPOP, GGCX, RAB4A, NPPC, COL1A1, NRM, TUG1, CCNH, KDM5B, ANKRD12, B4GALT2, CWC22, SEC61G, MYCBP2, YY2, LONP2, YIPF1, HOXC13, NCLN, DDX42, TRIB2, SNX3, RAB13, ATP5F1B, THAP1, RHPN2, PPP3CA, PCBD1, ANAPC1, U2AF1, RHOU, D2HGDH, HEXB, TRIB1, FAM204A, MTCL2, CACUL1, CCDC47, NAA40, ATP5MC2, ZMIZ1, PEX11B, FBXO30, NHLRC2, GOLGA5, MFF, DHX8, DTL, MYNN, TLE3, RPAP2, SZRD1, GRPEL1, CRIPT, ALG12, MRPL2, GPI, NTPCR, LSM10, ENTPD5, RBM8A, NELFB, DFFA, KLHL23, RASSF3, ZBTB39, TBCB, ODC1, ERRFI1, TSPAN1, RAD1, MPZL1, BIRC6, FGFBP3, PRC1, ANKRD11, TADA2B, CCDC71L, SLC16A6, RIOK2, JAG1, CYB5R5, DEGS1, ACTL10, FRY, GET4, EFNA5, DNAJB12, SEPHS2, OTULINL, PRAC2, FLOT1, PJA2, CNPY3, MYSM1, TMTC3, CCDC112, TRIM56, S1PR3, GNG5, CTU1, LZIC, COPG1, MORC2, RWDD3, CENPL, DLX2, ERO1A, HOXA11, MRPS23, TOR1AIP2, GCNT1, SPTSSA, SLC19A1, LPIN3, SMIM15, SP3, DNAJC11, RTF2, PPP1R3F, CIPC, NUP153, PRUNE2, PDK3, ATRAID, NXPE3, MYC, TOR1AIP1, SRP9, BTG1, NCAPG2, MANF, LIN7C, TIPIN, NUDT4, BNIP2, OPA1, H2AC17, EGFR, ELL2, ZNF358, TOR2A, ADAM9, SSR3, SLC35B4, COX7A2, CCDC25, SKA3, ZPR1, KLK2, ACTL6A, RFK, PRMT2, TMEM184C, MAOA, ZNF317, TEX10, DERL1, POFUT1
